Paper: PMC13798362
Gene lists read by software from the paper's tables and supplementary files (Rummagene). Names were converted to human gene symbols, whatever the organism studied; row order is not kept.

Column: MEC-35-e70679-s002.xlsx-S6-Unnamed_20
Genes (27): ACAT2, ADGB, ANKRD42, ANKRD50, BUB1, CABYR, CENPA, CFAP126, COG7, CTBS, CYP51A1, FADD, FDFT1, GALE, HUNK, KCNK18, KIF14, MRPS10, NDUFS7, NRG4, PAICS, PDE9A, SLC35B1, SNRNP48, SNX16, TIGAR, ZFYVE26

Column: MEC-35-e70679-s002.xlsx-S7-Unnamed_20
Genes (5): AKAP14, KCNK18, KIFAP3, SAMD5, WRAP53

Column: MEC-35-e70679-s002.xlsx-S8-Unnamed_20
Genes (17): ACAT2, ANKRD42, COG7, CYP51A1, DDX51, EIF2S2, FDFT1, HUNK, MOK, MVD, NARS1, NCOA5, NOL9, NPHP1, POLN, STIL, STIP1

Column: MEC-35-e70679-s002.xlsx-S9-Unnamed_14
Genes (352): ACER3, ACSS1, ADCY3, AFTPH, AGGF1, AKAP10, AKAP17A, ALDH7A1, ALYREF, ANAPC7, ANKIB1, ANKRD54, ANKRD55, AP3D1, ARGLU1, ARID2, ARIH2, ASTE1, ATG13, ATG7, ATMIN, ATRX, AVL9, BAK1, BAZ1B, BAZ2A, BLTP2, BOLA1, BPTF, C1GALT1, C9orf78, CAMKMT, CAPZB, CARM1, CASP8AP2, CATIP, CCDC175, CCDC191, CCDC22, CCDC30, CCDC6, CCDC91, CEBPZ, CEP120, CH25H, CHD1L, CHMP2A, CIAO1, CIAPIN1, CIC, CIROP, CKAP5, CLASRP, CMIP, COA3, COMMD10, COP1, CPE, CPS1, CTNNBL1, CUEDC2, CUL1, CUL5, CWC15, CYB5D2, DCAF1, DCAF13, DCAF15, DCAF5, DDHD1, DDX46, DEF8, DEPDC5, DGCR2, DGCR8, DHTKD1, DICER1, DNAJC7, DOLPP1, DPP3, EDC3, EHBP1, EIF5B, EPSTI1, ERI1, ETFBKMT, EXOC4, EXOC8, EXOSC10, FARSB, FAXDC2, FBXL4, FBXL7, FBXO48, FDFT1, FHOD3, FREM1, FTO, GARNL3, GCC2, GDAP2, GMPS, GOLGA3, GOLGA4, GOLGA5, GPR180, GTF2A2, GTF3C1, GULP1, GUSB, HAAO, HASPIN, HBS1L, HDAC11, HDLBP, HECA, HELZ2, HGH1, HPF1, HPS3, HPS4, HTATIP2, HUWE1, IGDCC3, INAVA, INIP, INTU, IQCC, IWS1, JAZF1, JKAMP, KATNB1, KIAA0586, KIF17, KIF6, KPNB1, KRIT1, KRR1, LARP6, LCORL, LHFPL2, LIPE, LRMDA, LRP11, LRRK1, LRRK2, LRSAM1, LUC7L3, M6PR, MAEL, MAP2K7, MBD4, MEAK7, MED20, MEMO1, METAP2, MFAP1, MGA, MINDY3, MLH3, MON2, MRAS, MRE11, MRPL11, MSL1, MSL3, MSTO1, MXRA7, NAA60, NADK, NCSTN, NFRKB, NICN1, NIPBL, NLK, NUP214, NUP50, OFD1, OGT, OMA1, PAFAH1B1, PARP2, PARP3, PDCD10, PDCD2, PDPK1, PEX26, PHF12, PICK1, PISD, PLCE1, PLEKHD1, PLEKHF2, PLEKHM2, PMPCA, PMS2, PNO1, POFUT3, POFUT4, POLK, POPDC1, PPP4R2, PRDM2, PRKDC, PRPF39, PSAT1, PSMD11, PSMD2, PSMD3, PSMD4, PSMD8, PTPRB, PUS7L, PXK, QKI, RAB14, RABEP1, RAP1GDS1, RB1CC1, RBBP6, RBM39, RCN2, RECQL5, RHEBL1, RHOBTB3, RIIAD1, RILPL2, RNF10, RNF139, RPA1, RPAP1, RPS6KA5, RREB1, RRP36, RSF1, RSRC2, RTCB, RTF1, SAAL1, SACS, SAE1, SAXO6, SBF1, SCFD1, SDAD1, SDF4, SEH1L, SETD2, SF1, SF3A3, SF3B2, SFSWAP, SH3BP2, SH3BP5L, SHOC2, SIAH2, SIRT7, SLC35A3, SLC35A4, SLC48A1, SLC7A11, SLCO4A1, SMG6, SMNDC1, SNAPC1, SNAPC2, SNRK, SNRNP70, SNW1, SNX21, SNX29, SOCS6, SPART, SPRYD7, SPTLC1, SRF, SRPRA, SRRM1, SRRT, SSB, SSX2IP, ST3GAL5, STX17, SUGT1, SUPT20H, SUZ12, SVIL, SVOP, SWSAP1, TADA1, TAF13, TAF2, TAL1, TBC1D10C, TBC1D13, TBC1D23, TBC1D25, TBC1D30, TCERG1, TCF25, TDG, TDRD9, TFG, TGFBR2, THOC1, TIMCC, TLNRD1, TMEM121B, TMEM134, TMEM65, TMEM98, TPK1, TRAPPC9, TRMO, TSNARE1, TSSC4, TTC14, TTC3, TTLL7, TXNDC11, TXNDC15, TYW3, UBE2H, UBE2J2, UBE4B, UBFD1, UBXN4, UCHL5, UGCG, UGDH, UHMK1, UNC80, UPF2, USP8, VGLL4, VMP1, VPS50, WASHC1, WDR31, WDR33, WDR82, WDSUB1, WRN, YME1L1, ZC3HC1, ZC4H2, ZCCHC10, ZDHHC21, ZFYVE21, ZNF318, ZRANB1, ZSCAN5B
